Paper: PMC12853607
Gene lists read by software from the paper's tables and supplementary files (Rummagene). Names were converted to human gene symbols, whatever the organism studied; row order is not kept.

Column: 13578_2025_Article_1508.nxml-Table_3-Primer_for_RT-qPCR
Genes (12): HLA-G, FOXC1, GAPDH, PGR, PDCD4, WNT7B, TEAD4, NEDD4, PAGE4, IL6, MMP2, MKI67

Column: 13578_2025_Article_1508.nxml-Table_4-Candidate_Gene
Genes (5): PDCD4, WNT7B, NEDD4, PAGE4, FOXC1
